Source: Rummagene, which extracts columns of genes from supplementary tables. Genes are given as human symbols even where the study used another organism, and not in the table's order.

Genes (44): HBB, PLG, TF, PROS1, ITIH4, APOC3, APCS, HBA1, ORM1, C3, HRG, AMBP, SERPINC1, ORM2, SAA1, SERPINF1, APOD, PPBP, C8G, HPX, CP, CFH, APOB, GSN, FN1, LGALS3BP, SERPINA7, A2M, AHSG, TTR, KNG1, C1S, F2, SERPINA1, HP, APOA4, C1R, ITIH2, AFM, C6, APOA2, PON1, SERPIND1, AZGP1
Column: 41598_2021_Article_2211.nxml--Gene_name
Caption: by site, a total of 60 significant proteins were obtained, as depicted in Fig. **3**  Genotype (rs562338) based differential expression of serum proteins in CAD patientsFC(log2)ITIH4HPXC3PPBPPLGGSNAPOC3AHSGIGKV3-11C1SAPOA2HPFN1C8GPROS1APOA4F2IGHA2C6TrFTTRHBA1ORM2APOBAPODSERPINA7PON1ORM1TFSERPIND1IGKV4-1SERPINF1CPAZGP1IGHV5-51ITIH2C1RSERPINA1IGHG4HRGAFMA2MHBBSERPINC1APCSLGALS3BPSAA1IGKCIGHG1KNG1IGHG2AMBPIGLC2IGHV3-72IGKV1D-33CFH

Paper: PMC8610978
